Paper: PMC12857361
Source: Rummagene, which extracts columns of genes from supplementary tables. Genes are given as human symbols even where the study used another organism, and not in the table's order.

Column: mmc5.xlsx-Sheet1-Supplementary_Table_38_Gene-based_association_between_immune_cells_and_cancers_by_MAGMA
Genes (60): HLA-DRB1, HLA-E, SACK1F, TTLL1, DDX39B, CFB, LSM2, HSPA1B, CSNK2B, NOTCH4, PLA2G6, SLC44A4, PPT2, HLA-DQA1, MICA, BAG6, HLA-DQB1, TNXB, C6orf15, PRR3, LY6G5C, MUCL3, TTLL12, HLA-C, PACSIN2, GPANK1, GNL1, MSH5, MCCD1, VARS1, LY6G6C, HSPA1L, BIK, ATF6B, EHMT2, ABCF1, VWA7, CLIC1, WHR1, ADSL, HLA-DRA, HLA-B, LY6G6F, MCAT, AGER, PRRC2A, ATP6V1G2, SKIC2, PBX2, KDELR3, MICB, TSBP1, PSORS1C2, PSORS1C1, LY6G5B, ABHD16A, AGPAT1, HLA-A, DXO, MPIG6B
